Paper: PMC4670926
Source: Rummagene, which extracts columns of genes from supplementary tables. Genes are given as human symbols even where the study used another organism, and not in the table's order.

Column: cddis2015318a.nxml--Gene_symbol
Caption: statistically significant difference (P<0.05) between the SNCA_Tri and both the control and SNCA_Tri_KD lines (**Table 1**)  Differential expression of Parkinson's disease-related genes in SNCA_Tri-C1, control 1 and SNCA_Tri-C1_KD linesDLKGABABR2HS24GIRK-2NURR1PARK1TYHM6P1YWHAD
Genes (9): NR4A2, TH, YWHAZ, GABBR2, KCNJ6, SNCA, DLK1, HSPA4, TPBG

Column: cddis2015318a.nxml--Gene_name
Genes (7): GABBR2, YWHAZ, TH, NR4A2, SNCA, TPBG, KCNJ6

Column: cddis2015318x2.docx-0-Gene_Symbol
Caption: Click here for additional data file
Genes (83): FN1, SLIT1, PTEN, SLC18A2, CASP8, GRIA3, FBXO9, NR4A2, TPBG, NSF, PAN2, VAMP1, NSG1, CASP3, NEFL, LRRK2, CADPS, PINK1, UBE2K, UBE2I, EGLN1, TH, NFASC, DRD2, SYT1, MAPK9, YWHAZ, ALDH1A1, CASP1, HSPA4, RTN1, PPID, SRSF7, CDC27, BDNF, CDC42, CXXC1, SYT11, KCNJ6, CDH8, ATXN3, CUL2, NRXN3, APC, PARK7, USP34, SNCA, FGF13, UBE2L3, GABBR2, BASP1, PRKN, SV2B, CASP9, SKP1, CASP7, OPA1, SLC6A3, SYNGR3, ATXN2, GPR37, DLK1, VDAC3, ATP2B2, MAPT, HTR2A, GBE1, RGS4, UBB, SPEN, STUB1, PSEN2, SLC25A4, PRDX2, DDC, S100B, CHGB, UCHL1, NCOA1, TCF7L2, UBA1, NTRK2, APP

Column: cddis2015318x2.docx-0-Gene_Name
Caption: Click here for additional data file
Genes (66): KCNJ6, GRIA3, PRKN, PSEN2, CADPS, OPA1, PTEN, NCOA1, UBE2I, CASP8, SEPTIN5, SPEN, EGLN1, UBE2K, VDAC3, MAPT, CASP1, GABBR2, SRSF7, YWHAZ, UCHL1, SKP1, CHGB, CASP7, SYT1, CDH8, APP, PRDX2, GPR37, TCF4, DDC, CASP9, CASP3, FN1, SLC6A3, SYT12, MAPK9, UBA1, FBXO9, TPBG, VAMP1, SLC18A2, PARK7, APC, NFASC, LRRK2, CDC42, NSG1, GBE1, STUB1, NEFL, UBA52, CDC27, NR4A2, SLIT1, TH, SNCA, BASP1, ATXN2, NTRK2, PPID, ATXN3, ATP2B2, PINK1, UBE2L3, DRD2
